Gene lists read by software from the paper's tables and supplementary files (Rummagene). Names were converted to human gene symbols, whatever the organism studied; row order is not kept.

Genes (12): MT-ATP6, MT-ATP8, MT-CO1, MT-CO2, MT-CO3, MT-ND1, MT-ND2, MT-ND3, MT-ND4, MT-ND4L, MT-ND5, MT-ND6
Column: ECE3-16-e74249-s001.docx-1-Genes

Paper: PMC13588720
